Paper: PMC11823652
Source: Rummagene, which extracts columns of genes from supplementary tables. Genes are given as human symbols even where the study used another organism, and not in the table's order.

Column: peerj-13-18895-s002.docx-0-Gene
Genes (7): ARHGAP4, ATOH1, CDKN2A, GAPDH, HSPA1A, SEMA4C, ZG16
